Source: Rummagene, which extracts columns of genes from supplementary tables. Genes are given as human symbols even where the study used another organism, and not in the table's order.

Genes (21): GDF15, STC1, MMP2, VEGFA, TNFRSF1A, TNFRSF1B, MMP7, MPO, MMP1, ICAM1, IL7, SERPINE1, IL15, CCL5, CCL17, MMP9, SOST, ADAMTS13, CXCL8, IL6, SPP1
Column: ACEL-23-e14038-s001.pdf-0-Protein_name; ACEL-23-e14038-s001.pdf-4-Biomarker

Genes (14): CCL11, TNF, MMP2, INHBA, ADAMTS13, IL6, CXCL8, VEGFA, MMP9, CCL18, ICAM1, SOST, TNFRSF1B, SPP1
Column: ACEL-23-e14038-s001.pdf-0-Alias

Genes (10): STC1, SERPINE1, MMP9, CCL5, MMP2, MPO, SPP1, MMP7, MMP1, SOST
Column: ACEL-23-e14038-s001.pdf-2-Unnamed_0

Paper: PMC10861196
